Paper: PMC8403940
Source: Rummagene, which extracts columns of genes from supplementary tables. Genes are given as human symbols even where the study used another organism, and not in the table's order.

Column: pnas.2110758118.sd06.xlsx-6_Genes_Up_5-aza_LOUCYandDND41-ABCC2
Genes (56): ACTL9 ADHFE1 ALOX12B ANKFN1 ARMH4 BHLHE40 CCDC39 CCNO CFAP70 CIB2 CILP2 CREB3L1 DDIAS EFHD1 EGFL7 ERMAP EXTL1 FBLN2 GPRIN1 HEY1 HID1 HMCN1 HSPG2 LTBP3 MEIS1 MGAM NCR2 NPIPB6 OPLAH OPRL1 OSBP2 OSR2 PANX2 PAX9 PCDHGA4 PCDHGB1 PRCP PRKG2 PSAT1 RASL10B RGMB RNF112 SACK1F SDC3 SELENON SH2D2A SH2D7 SHROOM2 SLC3A2 SLC48A1 SMARCD3 STXBP2 TET2 TMEM8B TOM1L1 WHRN

Column: pnas.2110758118.sd08.xlsx-8_TaqMan_probes-Target_gene
Genes (6): DAZL GAPDH SLC23A1 SLC23A2 TET1 TET3
